Paper: PMC2783916
Source: Rummagene, which extracts columns of genes from supplementary tables. Genes are given as human symbols even where the study used another organism, and not in the table's order.

Column: v1.xml-Table_1-TARGET
Genes (7): TNFRSF8 CD80 FCER2 CD22 CD40 CD52 CD74
